Paper: PMC11210124
Gene lists read by software from the paper's tables and supplementary files (Rummagene). Names were converted to human gene symbols, whatever the organism studied; row order is not kept.

Column: 13058_2024_1864_MOESM2_ESM.xlsx-Sheet1-downregulated
Genes (80): WDR89, COG1, TUSC3, TRAPPC1, CCNT1, SLC33A1, BAZ1A, SLC25A32, RBMX2, PARK7, ORC4, C19orf33, PHIP, TTN, RPA2, TBC1D5, CDC42EP4, TOX4, KRT6A, UNC13D, MT1F, SCOC, KRT6B, METTL16, NIPBL, PSG3, NOAZFP, CLIC6, ADAM7, FILIP1, SUGP1, TVP23C, CWC27, UBE2V2, RXRG, H1-2, NDUFS8, SMG6, CDIPT, KRT1, GPALPP1, SMYD3, PTS, BAK1, KRT9, MIA2, AZI2, TEX10, URB1, DKK1, TMEM97, DAP, ADD3, CD320, NGDN, SCAF1, MRPL40, KRT14, SMC5, REEP6, SPIN1, PPP4C, SAA2, GADD45GIP1, HIGD1A, SLC52A2, MEF2D, TM7SF3, HSCB, KRT10, TM4SF1, SLC27A4, NOP9, LPIN3, BRD10, IFITM3, RAB11FIP1, DNAJB14, RNF149, LACTB

Column: 13058_2024_1864_MOESM2_ESM.xlsx-Sheet1-ZNF704_chip-seq_promoter_downregulated
Genes (25): OAS2, KRT5, F2RL1, MED15, UBE3A, ARL2BP, FBXL6, RIT1, IFRD2, PHF3, NIPSNAP2, PLPBP, GINS2, PDCD2L, GAL, ABCB6, HDGFL3, MAFF, NSD2, KRT16, SLC26A4, STK3, CWH43, RREB1, ATE1
